Paper: PMC11433914
Gene lists read by software from the paper's tables and supplementary files (Rummagene). Names were converted to human gene symbols, whatever the organism studied; row order is not kept.

Column: NRR-20-725.nxml-Additional_Table_1-SPAST_protein_interactome
Genes (26): A1BG, ACBD5, ADD3, AFDN, AIMP1, ALB, ALDH9A1, AMPH, AP3B1, APC, ARFGAP1, ATL1, ATP1A2, ATP6AP1, ATP6V1A, ATP6V1B2, BCAS3, BIN1, CAMSAP3, CAPN7, CAPZB, CAV1, CBLIF, CCT8, CD2AP, VMA22

Column: NRR-20-725.nxml-Additional_Table_1-ALS2_protein_interactome
Genes (30): CDC16, CENPF, CEP170, CFAP298, CGGBP1, CHMP1A, CHMP1B, CHMP2A, CHMP2B, CHMP3, CHMP4B, CHMP5, CLTA, CLTC, CPM, CS, CSNK2A1, CSNK2B, CTSZ, CUL1, CYFIP2, DARS1, DCAF8, DCUN1D5, DOCK7, EMD, EPRS1, ERLIN1, FBXL17, FHL1

Column: NRR-20-725.nxml-Additional_Table_1-Unnamed_2
Genes (25): FLOT1, FLOT2, FMR1, FOSL2, GNAQ, GPBP1, GPRASP1, H1-2, H2AC15, H2AC21, HACD3, HDLBP, HECW2, HIP1R, HM13, HNRNPA0, HOXA10, HTRA4, IARS1, ISG15, IST1, KCNB2, KNDC1, LARP4B, LCK

Column: NRR-20-725.nxml-Additional_Table_1-Unnamed_3
Genes (29): HEMK2, LIG1, LMTK2, LRRC59, LYPLAL1, MAGED1, MAP1A, MAP2, MAPT, MBOAT7, MISP, MITD1, MPC2, MRPS10, MTDH, MVB12A, NAV3, NECTIN3, NLRP3, NUP107, NUP133, NUP160, NUP43, NUP85, NUP98, NYAP2, OGT, PARP10, PCLO

Column: NRR-20-725.nxml-Additional_Table_1-Unnamed_4
Genes (29): PDCD6, PDCD6IP, PGAM4, PLAGL2, PLEKHA4, PRKRA, PSD3, PSMC4, PSPC1, PTPN23, PURB, PYGM, RAB3GAP1, RAD9A, RARS1, RBM27, RIPK4, RNF111, RPL7A, RPS16, RPS27A, RPS6, RPSA2, RTN2, RTN4, SARAF, SEMA3B, SERF2, SH3GL1

Column: NRR-20-725.nxml-Additional_Table_1-Unnamed_5
Genes (30): SHANK2, SKP1, SLC1A3, SMAP1, SNAP47, SNCA, SNTB2, SOAT1, SPAST, SPTBN1, SRBD1, SS18L2, STAU2, STING1, STN1, STOM, STRN, SUGP1, SV2A, SVIL, TEX28, TGS1, THRAP3, TM9SF1, TMED9, TPX2, TRIM67, TSG101, TTC9C, TUBA3E

Column: NRR-20-725.nxml-Additional_Table_1-Unnamed_6
Genes (19): UBA1, UBXN7, USP20, VAMP3, VAPA, VAPB, VCP, VPS37C, VPS4B, VPS9D1, VTA1, WASHC2C, WDR45, YWHAG, YWHAH, ZDBF2, ZFYVE27, ZNF30, ZRANB1

Column: NRR-20-725.nxml-Additional_Table_1-Unnamed_7
Genes (29): ALS2, ALS2CL, ATG4C, ATG7, CDC37, CFAP410, CHN1, CHN2, DNAAF2, DNAJB11, GRIP1, HSPA5, IFITM3, IQSEC1, NAPA, NAPG, NEK1, PDCD10, RAB17, RAB5A, RAB5B, RAB5C, RAC1, RBM6, SDF2, SNAP23, SOD1, STX12, STX1A

Column: NRR-20-725.nxml-Additional_Table_1-Unnamed_8
Genes (19): STX3, STX4, STX6, STX7, STX8, STXBP6, TFE3, TRIM67, UXT, VCP, VTI1B, WDR20, YWHAB, YWHAE, YWHAG, YWHAH, YWHAQ, YWHAZ, ZYX

Column: NRR-20-725.nxml-Additional_Table_4-Binding_partner
Genes (182): A1BG, ACBD5, ADD3, AFDN, AIMP1, ALB, ALDH9A1, AMPH, AP3B1, ARFGAP1, ATL1, ATP1A2, ATP6AP1, ATP6V0A1, ATP6V0D1, ATP6V1A, ATP6V1B2, ATP6V1G1, BCAS3, CAMSAP3, CAPN7, CAPZB, CBLIF, CCT8, CD2AP, CDC16, CEP170, CFAP298, CGGBP1, CHMP1A, CHMP1B, CHMP2A, CHMP2B, CHMP3, CHMP4B, CHMP5, CLTA, CLTC, CPM, CS, CSNK2A1, CSNK2B, CTSZ, CYFIP2, DCAF8, DCUN1D5, DOCK7, EMD, EPRS1, ERLIN1, FBXL17, FHL1, FLOT1, FLOT2, FMR1, FOSL2, GNAQ, GPBP1, GPRASP1, GRAMD1B, H1-2, H2AC21, HACD3, HDLBP, HECW2, HEMK2, HIP1R, HM13, HNRNPA0, HOXA10, HTRA4, HTT, IARS1, ISG15, KCNB2, KIDINS220, KNDC1, LARP4B, LCK, LIG1, LMTK2, LRRC59, LYPLAL1, MAGED1, MAP2, MAPT, MBOAT7, MISP, MITD1, MPC2, MRPS10, MTDH, MVB12A, NAV3, NECTIN3, NLRP3, NUP107, NUP133, NUP160, NUP43, NUP85, NUP98, NYAP2, OGT, PARP10, PDCD6, PDCD6IP, PGAM4, PLAGL2, PLEKHA4, PRKRA, PSD3, PSMC4, PSPC1, PTPN23, PURB, PYGM, RAB3GAP2, RAD9A, RARS1, RBM27, RIPK4, RNF111, RPL7A, RPS16, RPS27A, RPS6, RTN2, RTN4, SARAF, SEMA3B, SERF2, SH3GL1, SHANK2, SKP1, SLC1A3, SMAP1, SNAP47, SNCA, SNTB2, SOAT1, SPAST, SPTBN1, SRBD1, SS18L2, STAU2, STN1, STOM, STRN, SUGP1, SV2A, SVIL, TEX28, TGS1, THRAP3, TM9SF1, TMED9, TPX2, TRIM67, TSG101, TTC9C, TUBA3E, UBXN7, USP20, VAMP3, VAPA, VAPB, VCP, VMA22, VPS37C, VPS4B, VPS9D1, VTA1, WASHC2A, WASHC2C, WDR45, YWHAG, YWHAH, ZDBF2, ZFYVE27, ZNF30, ZRANB1

Column: NRR-20-725.nxml-Additional_Table_5-Binding_Partner
Genes (48): ALS2, ALS2CL, ATG4C, ATG7, CDC37, CFAP410, CHN1, CHN2, DNAAF2, DNAJB11, GRIP1, HNF1A, IFITM3, IQSEC1, NAPA, NAPG, NEK1, PDCD10, RAB17, RAB5A, RAB5B, RAB5C, RAC1, RBM6, RCC1, SDF2, SNAP23, STX12, STX1A, STX3, STX4, STX6, STX7, STX8, STXBP6, TFE3, TRIM67, UXT, VCP, VTI1B, WDR20, YWHAB, YWHAE, YWHAG, YWHAH, YWHAQ, YWHAZ, ZYX
